Paper: PMC11874834
Source: Rummagene, which extracts columns of genes from supplementary tables. Genes are given as human symbols even where the study used another organism, and not in the table's order.

Column: 12883_2025_4091_MOESM2_ESM.xlsx-Supplymentary2-Unnamed_3
Genes (1250): LRRC52, SOD2, UBE2A, PPP3R2, SNAI2, PPIH, CTSF, LRTM2, CD320, REG3A, PITPNA, ARF5, STOM, TK2, SEC13, MATN4, KRT17, SEMA6B, ICOSLG, LRIG3, TNFAIP8, CCDC134, BTD, USP8, TAX1BP3, COL9A1, CLSTN1, MLF1, SDC3, PMS2, CTSZ, APOBEC3G, MMP8, DNAJC10, POLI, NCMAP, ANGPT1, UGT2A1, KERA, GNAI3, PPIG, CCDC50, CLEC2D, SATB2, GSS, NPLOC4, GHR, ADGRF5, SVIP, FAM171B, B3GALT6, DHX58, TMEM132D, SPRED1, BNIP3, DEFB121, NMT2, CLC, RGS19, CHI3L2, PURB, IL17B, RAB27B, THSD7A, RETN, CHGB, CAMK1D, SULT2B1, BMP10, CCL7, ACBD7, RNASE1, ITSN1, MFNG, IL34, MFAP2, PCDHA7, DECR1, TJP1, PPP1R3B, CLEC7A, ZFAND1, FUT9, C1QBP, CPT1B, COX4I2, TMEFF1, MREG, RABEPK, HOMER1, UBXN4, MMP14, ENPP5, PURA, CAT, CSN2, GNGT2, CPA4, TPO, S100A9, RBM3, GSTM4, VBP1, CA12, PUF60, PF4V1, ASGR1, NEURL1, ANXA4, KCNE5, IGF1R, IL37, HTN1, PENK, EIF4EBP2, RNF114, GRB7, CST2, TRAF1, SCGB2A1, UBE2E1, SPATA9, CSF2RB, CDC42BPB, ALB, SERPINE1, IBSP, CNTN2, NDC80, PFDN5, SLC26A11, HSP90B1, GNS, APOB, SIGIRR, COL6A5, CHEK1, ISL1, NAT14, CA1, A1CF, ENG, ARHGAP36, LCN10, ACP1, NTN1, NUDT9, GREM1, ZNF774, LRRC24, LRRTM1, PELO, FTL, DES, ADH1A, RAB4A, BPTF, CSGALNACT2, CLPSL2, MAP2K3, IFNA5, EIF1B, TFPI2, S100A10, ALDH1A3, DKK4, TOPBP1, IL38, ITGB2, C5orf63, SBDS, RB1, PRSS8, LRCH4, ZPBP, BUB1, LCMT1, ACVR2B, PCSK1N, OMD, NXPH2, ADH6, SEMA4D, UROS, DDX46, CCDC167, ITPRIPL1, SSMEM1, EIF1AD, EMC4, FOXG1, ALDH3A1, SLC41A2, MYSM1, SIGLEC9, SCGB3A1, RSPO2, APCDD1, FST, OSM, FUT2, AOC1, TST, HMG20A, MET, RASA1, UFC1, BCAM, PLK1, GNG11, CLEC10A, CLEC4M, HBZ, DCAF5, MAGEA8, POLR1C, NEURL4, SPINK6, IAPP, PDCD1, MFGE8, ZNF526, PSMA2, NDUFB11, IQCF1, ITCH, AKR1C3, TSTD1, ZNF23, ENOX1, ACY1, PDILT, CNDP1, ALK, MAN1B1, FCN1, ATP1B3, SERPINA3, HRK, TMEM87B, MTCP1, VLDLR, PAK4, ANTXR2, PCDHGC5, SULT2A1, OLFM4, PPFIA1, EIF4B, STAT5B, G6PD, PRKAR1B, CCDC80, ZNF18, MYOM3, WNT3A, TMEM185A, CDHR5, SPOP, EVL, ACBD6, OLFM1, UBE2C, HRAS, SLC14A1, KCNMB3, GNRH2, CCL1, MNX1, SURF1, CNDP2, TMCC3, GLRX, NCR1, FBLN1, SERPIND1, CMPK1, ENTPD5, LYVE1, KCTD5, PSG3, TCP1, DYNLRB1, MOCS3, RPL12, PEF1, STAB2, ARHGEF7, HBEGF, BTNL9, RBL2, LCTL, DCTD, STK16, CRISPLD2, DEFB108B, IGFBP1, CRHBP, APOA1, CX3CL1, MID2, TMEM38B, CYCS, IFNA16, MYNN, PAPLN, PROK2, MYCBP, CNTN5, MXRA7, PARK7, SH3BGRL, HSPA1A, TMX2, PSMD11, IL3RA, RGS3, COLEC12, NGFR, DSC1, SETMAR, AAGAB, TOM1L2, FSTL4, EPHA4, OXSM, CD69, SAA2, CP, SULT1A3, FLT3, SIGLEC15, ANGPTL3, NUCB1, CD55, JPH1, PLA2G7, KCNG4, GLIPR1, JAKMIP3, LIN7C, IER3, BACH2, CCL5, CTRL, TAX1BP1, CEBPB, MMP3, KLK12, GPC5, PIANP, CD48, ANXA8, BIRC2, IL5RA, HAPLN1, TWSG1, FRS2, CD74, SLC30A3, NUDC, ARL2, ARL1, PPY, NEFL, GZMH, SLC6A16, ARPC1B, EIF3J, PTPN13, TNFAIP6, CDSN, CCDC90B, CHIT1, INSL3, GSTA4, ST3GAL1, NDST1, MDGA1, TAF10, STAT3, HBQ1, B3GNT4, SFTPB, ACAT1, IGSF3, C1orf198, REXO2, BMPR1B, UQCRB, ANXA10, RTN4R, PREP, AXIN2, GULP1, SHH, GCLM, BCHE, ACLY, PLA2R1, PSMB9, C1orf226, ITGAL, GPR101, ITIH2, LTBR, RPS10, EEF1D, LRIG1, SRP14, ROBO2, CBR1, LCN8, RET, TMEM132A, DLG3, DSG1, MIMS1, LNX1, CPQ, MUCL1, PDK1, REN, HDLBP, GALNT1, COA3, RGS8, ADH4, DDT, IFIT2, WIF1, MRAP2, SMOC1, SHC2, GPD1L, F2, FAM20A, GFRA1, GUK1, RAB22A, MYRF, SIGLEC14, SPDEF, DNAJB12, KCNN1, IL17F, BCL2A1, PDRG1, FOLR3, SEMA4C, CDH6, ADPGK, A2M, TNFSF18, LRP4, GAA, SFRP2, NUP210L, RGS7, CA6, CSNK2A1, ADAMTS6, SHMT1, HEXB, CHST14, CCM2, GPHA2, C1GALT1C1, ENTPD2, TMEM190, SNAP29, OTC, GALNT13, TOMM20L, TRAF4, FAM171A2, PGM2, HGFAC, ADGRG5, MST1R, APOF, ALKBH3, OLFM2, SYK, CTSA, GPT, ERP44, CCL18, FLRT1, IGFBP6, RAC2, PCDHAC1, PRSS3, YES1, NPTXR, RBM19, SDF2, DAPK1, SMOC2, LTF, CLK2, AURKB, CBR3, MACROD1, CLSTN2, IL5, PLEKHA4, LRRTM2, PPP1R8, DAP, HS6ST1, AHSA1, MANSC1, LSM4, LRFN1, ICAM4, CBX7, POR, FDCSP, RBM24, COL8A1, LRRK2, DPEP1, SYT17, DRG1, HSPA13, FGB, GAS1, DDX25, FGF20, BCL6, TBCE, CD200, SPP1, TCN1, CEACAM3, GAD1, TK1, THBS4, IL18BP, LYPD1, PDGFRL, ADIPOQ, GBP2, CAPN3, MMP17, COLGALT2, AKR1C4, MIA, PCK1, C5orf46, KPNA6, PCDHGA1, SEMA3E, C1QC, CTSD, CCDC25, BAG3, ARF1, LAYN, PANK3, DEAF1, VPS28, PCDHB1, NADK, SERPINA11, ESM1, APOA2, BTN3A1, TXNIP, BTNL8, HTR6, MFAP5, C1orf162, KL, ADH5, THBS3, VIM, MPZL2, EMC1, ECI2, DSG3, B3GAT3, PLOD2, NPIPB3, MXRA8, PCYOX1, IFNA2, SPA17, DEFA5, APOC2, VTN, COX6C, BMPER, ADAM15, MMP19, MANEA, RAET1G, CLIC1, S100A6, FIBCD1, ING4, FMR1, GPI, FAM162B, COL3A1, PECR, SNPH, PROC, CCL3L1, NCR2, DUS2, EDC4, OTUB2, EIF2S1, OMP, REG1B, PAPSS1, CHAD, RIPK2, CLEC12A, OAF, TNFRSF19, ALDH2, PALM, PGAM1, SNX5, NETO1, PIK3CG, PECAM1, BRICD5, UMODL1, SEMG2, DUSP26, CCL2, KRT7, HK1, EIF3G, OCIAD1, GPC3, SEC61B, ISG15, CXCL16, PSMA1, FAIM, SPON1, IDE, CCNB2, C6, GRID2, EIF4E2, RAB32, IMPDH1, TNXB, KLK9, GC, ZWILCH, KLK14, SST, CD3E, PRLH, CNTFR, GAL3ST2, BMP8B, SEMA5A, AIMP1, ANGPTL4, ITIH5, BDNF, EIF1AY, CYB561D1, FER, TNNT3, SIGLEC8, TPM2, BPI, CA11, NCAN, CEACAM8, MAP1LC3A, KCNA10, NDUFB8, SH2D1B, COL11A2, MRPL34, CKAP2, TNFRSF6B, MYCT1, PRTN3, ITIH1, NFKB1, MICA, PRNP, SHISA2, PKDCC, HIF1AN, PEX26, ENO2, DLK2, TPD52L1, ARHGAP30, S100A3, POMK, DTD1, P4HB, INSR, ASB9, PRPF6, RHOG, HS3ST1, TIRAP, IL31, KLHL13, MADCAM1, TREM2, DDIT4, TTL, IL3, IL31RA, IDO1, TRADD, PSMA5, ARHGDIA, ICAM3, TMPRSS11B, DAPK2, SEPSECS, CPN1, IL22RA2, DCUN1D1, PDXK, TNFRSF8, NR1D1, SPON2, RPL30, BHMT2, SNX7, BMP6, SEL1L2, F9, TEAD4, FOXM1, LRFN5, ARHGEF10, QRFP, BGLAP, STMN3, MFAP4, NAALAD2, HPGDS, ENGASE, TP53I3, LGALS9, SYTL1, UGT1A1, FAH, ETNK1, ARFGAP1, AXL, ADAMTSL1, PLXDC1, CTSS, CD248, CRIP2, OMG, LBP, RSPO4, KLKB1, KCNAB2, EPHB4, TCN2, BLVRB, GCH1, GPC1, MBL2, INPP5B, EPYC, DTX1, CD44, PSG11, SEMA4A, CD109, LRRC74A, PSG2, STAT6, NAPB, LYN, ACP2, ST6GALNAC1, DNAI1, CD46, PTPN4, NAE1, RAD51, APP, ACAT2, ST3GAL6, OVCA2, DUSP28, IRF1, MAN2B2, HP, FGG, BCAP29, SULF2, CSNK2A2, DEFB1, RNASE4, HEMK2, C3orf18, CTSC, ARL3, GSTA1, POLE3, EDN3, MMP10, PTS, CD58, KIRREL3, CFI, ZNF276, SRGN, IGSF8, LCP1, LRP11, PAXIP1, GAL3ST1, SRA1, SEMA6C, PTRH2, BCL2L10, SNX8, SH3BGRL3, CCT7, CLIC2, OPTC, SCGB1A1, PGD, CES1, COX7A2L, CD99L2, METTL24, KRT19, FAM3D, TALDO1, TNNT2, GAL, CDHR3, RAB17, PSD2, SPTLC2, CPD, ANXA11, FCER1A, XXYLT1, PSME1, VEGFA, MUC16, ELMO1, GPC6, SNRPF, ARAF, RELT, LILRB1, MCEMP1, SCIN, KAZALD1, PPP2R3A, PTK2B, MPPED2, CD5L, VWA1, RIPPLY1, SH2D3C, NCAM1, DNAJC30, TIE1, TREML2, PTH1R, KLRC4, NRXN2, UBE2F, PRSS35, PTPRD, MGAT4A, RNF146, NTN4, MAFG, ZP4, TGM1, AHSP, NEFH, IMPA2, MLEC, IL12RB1, FASLG, ZNF843, DEFB4A, SAT1, JPH4, STAMBP, CYB5D2, PYCR2, SCG5, SAXO6, ECH1, SYNE2, PRKCA, HRG, SLIT2, PPIL1, PCDHB2, GPCPD1, PSG5, HNF4A, SAA4, HSCB, MMP7, CA4, RPIA, SPINK9, BACH1, FAM20B, TEX29, OLR1, SLC14A2, PPCS, TNFRSF11B, SPATA20, ZNF175, IDS, IFNLR1, RERG, KRT16, CNOT1, SERPINB4, CD38, WFDC5, CGB2, ENO3, WFIKKN2, CD59, CRABP2, FCAMR, CDH8, SNX17, SPINT1, CHST12, CASP10, IL13, DAG1, MRPL21, CETN3, DNAJB4, HIBCH, ST6GALNAC2, GPN1, FGF2, SORD, DUSP16, RAB14, LAP3, PSME2, SIGLEC11, CLEC2A, FLRT3, IGFL3, CDH5, MAPK3, TMEM106A, LIFR, HS3ST3A1, TRAPPC5, CYB5R1, LYG2, UBD, ARID1A, UFM1, TYMS, MTMR1, EPHA5, AP1S2, POMGNT2, CYTH2, NFASC, CD36, MAPK10, EDF1, ANG, DHRS9, UBQLN2, CELA2A, RRAS, TRIM3, ELANE, PCDHA4, CTSH, VCAM1, ANXA7, CCL17, AIFM1, KIAA0040, LRIT3, PGLYRP3, MGAT1, CAV2, MANBA, EHD4, KRT5, THRA, EIF4H, KLK6, ARL14, TTC9B, FLRT2, COPE, SERPINB8, CD1A, CD274, SPHK1, KREMEN1, P4HA1, JUN, SDF2L1, ITM2B, CTSO, PDCD5, MMP1, SIRPB1, MRAS, SSU72, TGM3, VSTM4, ANKRD27, UGP2, CDKN2C, NFKBID, MAPRE1, IFNG, BPIFA1, ECE1, FABP9, CFH, LDLRAP1, CD8B, B4GALT1, ZNF41, CCS, CPE, HK3, ASAP2, IL12B, KIF1C, CSF1, SCO1, ASIP, THBS1, CAST, PMM1, CDKN1B, RNF149, RAB3A, NRCAM, TMPRSS6, LRRC3B, TUFT1, GKN2, CPXM1, CEACAM4, MFRP, PMEPA1, JAM2, HTRA1, MAP4K1, FCAR, ISLR2, EZR, FOLH1, PITPNB, KCNIP4, FSTL1, EPHA2, RAB3D, CST3, GRB14, ARPC5, ENPP6, LCN1, KIT, CSRP2, NEO1, ACP6, MDM2, ANTXR1, HERC4, SMIM10, SERPINH1, CFHR4, MMRN2, F8, SLITRK5, SYNCRIP, PCDHB10, PTGES2, DNAJC18, THTPA, CCL3, CRTAM, BAG5, FZD10, TNC, OPHN1, MMGT1, APOA4, PLA2G2A, FGF8, TMEM154, KIAA1549L, CST1, FBL, SKIL, SPIN1, GRAP, PDCD1LG2, ACAA1, VAT1, FBLN5, TEK, IL7, NUDT2, VAV1, OGN, DLL4, AP1G2, GPR26, CD9, CDH7, UCHL1, ITGA2, TPST1, MGA, ARHGEF2, POLM, BCL2L1, LAMTOR3, ASF1A, RMDN1, TMEM52B, DHX38, RELL2, IGLL1, IMPDH2, FCGR3B, HEBP1, TPP1, PTH, RHPN2, SPHK2, ACADSB, NFATC1, CLCA2, TMEM59L, HS3ST5, DEFB132, CALCB, PRR16, SIGLEC1, DHX9, GDF15, TNFSF14, PGF, SLC3A1, FHIT, FLT4, SCARB2, NBL1, CST4, RAF1, XDH, LRRC15, DNAJC15, SULT1C2, CALCOCO2, CCPG1, NAGPA, PPIE, RAPGEF5, GBP6, TRH, DCP1B, DCTN6, COL6A1, PI3, PAK3, CRYZL1, UTS2, SLC22A16, PDYN, IL23R, PHEX, UMOD, CD47, LHB, TFF1, SCP2D1, SNAP25, DNAJB9, GCKR, HPGD, SRSF6, YWHAE, LINGO1, ROCK2, UGT1A8, VOPP1, GPR68, C1QL2, ARFIP1, NTS, NAALADL1, PSMA7, CNTN4, LCN2, PKP2, IFNA4, DCUN1D5, MRC2, ITGB5, CD5, CYTL1, KDSR, PGLYRP1, RLBP1, IL36R, CKS1B, PKN1, ERLIN1, BMP1, BDP1, DPYSL5, OSBPL9, CBFB, TIMP3, TNFRSF21, PHGDH, SLPI, CRISP2, QPCTL, HBD, BIRC5

Column: 12883_2025_4091_MOESM3_ESM.xlsx-Supplymentary3-Unnamed_3
Genes (491): QPCTL, FOLH1, TNNT3, KLK14, MAP2K3, EPHA4, PTPRD, HPGDS, ARL1, IL38, CSF2RB, ICAM3, SPINK6, PTK2B, COL11A2, KCNMB3, SCG5, BACH2, SEMA6B, DUSP16, ENGASE, KCNA10, ENG, ANXA8, TREML2, ELANE, ESM1, AKR1C3, RRAS, RERG, MGAT4A, ACP1, TJP1, ARHGAP30, WFDC5, NRCAM, ZFAND1, CYCS, PPP1R3B, ACAA1, MRPL21, TTC9B, TMEM190, VOPP1, IL34, CD74, GPT, TMCC3, DNAI1, GAL, CD248, PCDHB2, FUT9, DYNLRB1, C1QC, MFAP5, TXNIP, GRAP, CTSZ, BAG5, IL12RB1, HTR6, ALDH2, RGS3, IL12B, VLDLR, RETN, RBL2, IAPP, SDF2L1, ARHGEF10, IFNA5, TBCE, CCL3L1, APOF, BCHE, SPDEF, ADAMTS6, FABP9, PKN1, CCL7, SPON2, CCL5, PMEPA1, SULT1C2, TST, CNTN4, RBM24, S100A6, SIGLEC1, GAA, CNTN2, GSS, PHGDH, ASAP2, PCDHB1, TNFSF14, TCN2, IL17B, HP, ST6GALNAC2, KLRC4, APOA1, RHPN2, SERPINA11, RAPGEF5, LGALS9, YWHAE, FAIM, GNGT2, ADAM15, VIM, CLEC10A, PCDHAC1, NTS, C3orf18, MAFG, BTNL9, CP, FST, DCP1B, COL9A1, TNFRSF11B, IBSP, HRAS, KCNG4, PDCD5, MMP7, ALDH1A3, SNX17, CGB2, TEK, EDF1, MRC2, ARHGAP36, PANK3, SLPI, SHMT1, DDX25, FSTL1, CD55, KRT7, OPTC, PLA2G2A, F2, GNG11, TMX2, NUP210L, PSG2, TUFT1, THSD7A, BCL2A1, ITCH, LCP1, ANXA4, B3GNT4, FLRT2, MMP14, NPTXR, IL3RA, BHMT2, PREP, ANGPTL3, LCMT1, BPTF, FGB, ADGRF5, ETNK1, STAT5B, ASGR1, WIF1, MYSM1, EDN3, PPP2R3A, TMEM106A, SEMA4A, DEFB4A, RAC2, ADH5, SEMA6C, S100A9, ALB, KAZALD1, UGT1A8, IRF1, POLI, RGS8, GBP2, TRH, KIT, SHC2, UMOD, PTGES2, NUDT2, RLBP1, ASIP, PIK3CG, FUT2, RIPPLY1, AXIN2, CAST, IL18BP, COL6A5, SURF1, NBL1, CTRL, TOPBP1, AURKB, DCUN1D5, LRRC3B, DEFA5, LCN10, PF4V1, MYRF, ARF5, HS3ST3A1, CBR1, VSTM4, LRTM2, PGAM1, KLKB1, BMPER, PCDHGC5, ANGPT1, ISL1, CALCOCO2, IER3, BDNF, FAM20B, OLR1, TEAD4, IGLL1, TPST1, DTD1, POLE3, CASP10, CDHR5, IL22RA2, ITM2B, MMP19, CDSN, ARL2, PUF60, TWSG1, SCGB1A1, CAT, DLG3, IL5, CTSO, ATP1B3, KCNE5, DHX9, MFGE8, KRT19, NAE1, PITPNB, PSMA7, NEFL, PLA2G7, POMK, VWA1, PROC, BCL6, FOXG1, ISG15, SHH, SVIP, CRABP2, GPC3, FCN1, PDILT, PDYN, ALKBH3, KRT17, MMP8, TMEM52B, TIE1, LRFN5, SEMA4C, CYB5R1, GLIPR1, LAYN, SNX7, CTSS, SRGN, SSU72, DLL4, HS6ST1, BAG3, EIF1AD, B4GALT1, CSNK2A2, CBFB, DAPK1, SST, ARHGEF7, CETN3, THTPA, FASLG, LIN7C, PAXIP1, PI3, ERLIN1, ARL3, CRHBP, MAGEA8, PFDN5, ERP44, PEX26, MMP10, CLSTN2, MAPK10, EPYC, SLC26A11, SLC30A3, PARK7, PGLYRP1, FTL, ADH6, IFIT2, RGS7, ADH4, PRSS3, GBP6, TCN1, KIAA0040, KCNN1, GNS, CPA4, GLRX, B3GALT6, RHOG, OSBPL9, CCDC25, ZNF843, PTPN13, CRISPLD2, PMM1, SKIL, CRIP2, C6, POLM, JAM2, COL6A1, PTRH2, CDH7, CLEC12A, FCER1A, UBXN4, MFAP4, CRTAM, KIRREL3, PPP1R8, BUB1, ADH1A, NEURL1, ASB9, PITPNA, ASF1A, NXPH2, TMEM154, BPI, DNAJC10, DTX1, KL, GCKR, MFAP2, ST6GALNAC1, SCGB2A1, CSRP2, TMEM59L, ENOX1, THBS1, RNF149, IL31, HSPA1A, PDXK, NAT14, ITIH2, PCDHGA1, PROK2, GALNT1, CHAD, AKR1C4, TYMS, PAPLN, COX4I2, PSMD11, FZD10, INSL3, CD46, SIGIRR, DCAF5, SIGLEC9, ZNF41, DPEP1, ING4, COLEC12, HEMK2, CX3CL1, PSG11, NFATC1, ZPBP, CST2, PSD2, UGT1A1, MPZL2, MYCT1, TMEM87B, NEO1, CELA2A, MST1R, C1QBP, RASA1, LRFN1, CA11, ARFGAP1, TPP1, ACP2, ACAT1, ISLR2, ADPGK, GALNT13, RNF146, SCP2D1, NAALADL1, GULP1, DAPK2, ANG, MADCAM1, CD8B, NCR1, MCEMP1, CCDC80, HTN1, SAT1, RAB32, UGP2, BIRC2, SH2D1B, NCMAP, ST3GAL1, PEF1, CFH, DHX58, PGD, PAK3, P4HB, LTF, MOCS3, CD109, IL5RA, SPINT1, HBZ, LINGO1, SMOC1, S100A10, CKAP2, SULF2, PCK1, BTN3A1, SERPINH1, NCAN, SERPINB4, CDH5, TREM2, FLT4, PSG5, SNRPF, CST4, TGM1, CD5, DCUN1D1, RMDN1, PCDHB10, XDH, HRG, MPPED2, SYNE2, SEMA4D, RB1, SLITRK5, CMPK1, HSP90B1, REN, KCNAB2, SRP14, PSME2, GNAI3, ACADSB, CPT1B

Column: 12883_2025_4091_MOESM4_ESM.xlsx-总表-Unnamed_1
Genes (20): ARHGEF10, COLEC12, BAG5, DAPK2, UMOD, ADPGK, CRTAM, ASAP2, ADGRF5, BTNL9, F2, SIGLEC1, POLM, SST, C1QC, TREML2, FAIM, PRSS3, PSMD11, SLITRK5
